Gene lists read by software from the paper's tables and supplementary files (Rummagene). Names were converted to human gene symbols, whatever the organism studied; row order is not kept.

Genes (9): KRT1, KRT10, KRT14, KRT15, KRT3, KRT4, KRT5, KRT7, KRT9
Column: 12912_2026_5303_MOESM1_ESM.docx-2-Item

Paper: PMC13794614
